Paper: PMC9313526 (part 3 of 7)
Gene lists read by software from the paper's tables and supplementary files (Rummagene). Names were converted to human gene symbols, whatever the organism studied; row order is not kept.

Column: elife-68035-supp1.xlsx-vs_H9_hESC-iMEF-gene_symbol_1
Genes (1082): RPL22L1 DCD ZNF879 FZD10 MISFA DRP2 PTN FCRL3 OSBPL6 SHH DCC PLCB1 DNAI4 VGLL3 EID2B SMAD9 DNAH6 EYA1 PCDH18 ZFP2 SMIM11 PRRG3 HOGA1 FAM153A ATP6V0E2 C14orf132 SAMD15 CIMIP2A CDC7 GOLGA8J AADAT THSD7A MOGAT1 AXDND1 SLC22A25 LUC7L3 TRPV3 DMXL2 ABCA9 TPH1 TCHH CCDC170 NCAM1 NEUROD4 MARCHF1 CNNM1 FCN1 PRTG ODAD2 USH2A ZNF799 NBPF8 FOXA2 KRT222 CD300A PATE2 NEB CACHD1 CENPVL3 SLC5A9 RSPO3 CTXN2 MBNL3 FAM167A FBXL2 BEND5 SCN3A NRIP1 CHRNA3 FAM133A UNC5C PLGLB2 PLCL2 IGFALS GALNT16 ARSK H4C15 SKAP2 FAM161A ZNF396 TMEM31 CLIP4 CYBB FFAR2 ZNF624 FADS6 ATP6V1C2 XCL1 OLIG2 FLRT3 ZNF510 BEST1 ONECUT2 SNX31 APLF BRCA2 BHLHE40 CYP3A5 SLC1A1 GPR85 DBX1 NME1-NME2 AKR1D1 FBXO48 OR11A1 NPAP1 GPR83 GLT6D1 GOLGA8N PITX2 ST6GALNAC5 C12orf42 SLC9A2 BTBD8 STK31 LRRC7 UNCX NHLH1 PCDH11X RARB KCNA5 PATL2 PLAC8L1 FAAH MAP7D2 TBC1D3K GRIN2A HYPK ASB5 PRLHR CCDC144A USP29 CHST5 PDE6C TEKT2 EDNRB WDR17 EFNB1 FIGNL1 EMCN DACH1 KIF21A TMC2 KLK2 HTR2C SOX5 IGF1 ANKMY2 H3C2 APOF LRRN3 TMEM100 CDH10 TAS2R30 PPFIA2 DUSP19 DAZL ZNF608 DDN ETFBKMT S1PR1 GOLGA8H FZD3 CFAP44 PSG2 SFRP1 FGF7 TAS2R19 CERS3 APLNR ATP2B1 BLTP1 CLDN16 SLCO6A1 KLHL32 TRPC5 GBX1 MMP3 PKDREJ PRSS50 EPHA3 MYBL1 PF4 CALHM5 AMDHD1 B4GALNT2 RSPO2 DORIP1 PCDHGA9 EPHB1 NBPF15 LHFPL5 RDH16 ARG1 DLEC1 RASGRP1 YAF2 ESRRG CACNB4 PATE4 POTEI PEX11A PLCXD3 ADAM32 LRRIQ1 THPO CLVS2 ACTN3 VPS13C FBXO43 MAPK10 ANKRD37 GOLGA8B SST HMGCLL1 POFUT4 PAK3 FIMP1 HRG THAP10 ZNF280A PHOX2B MS4A4E NRGN RBM20 ACSL4 CCN6 ANKRD31 ANO5 TEX22 LIMCH1 GCSAML CEP126 SLFNL1 NR4A2 ANKRD6 RAB6D LRCH2 CNTN6 OR2C3 PGBDF FOXD2 GLIPR1L1 SNX10 PDE1B ANKRD26 ZC3H6 ALX1 ZNF343 PURG SAXO2 CDRT4 TNFRSF19 CLEC10A SLA2 ENOX2 C21orf140 EFCC1 PLEKHH2 ZNF594 CPO PHIP PDE1A ANKRD33 CFAP47 KBTBD11 IL7 PTPN13 DDIT4 PPEF2 ZNF491 MROH7 KCNK10 POTEH TRMT9B H4C3 KCNG4 TBL1X HLA-DRB1 SP8 FSIP2 PPP1R9A CRYBB2 ZNF69 ENPP4 PLGLB1 CCDC38 H3C12 CCDC146 ZNF563 CLHC1 ARL5C GP1BB AQP6 CCDC175 NAALAD2 TRAM1L1 LRRC46 PFKFB3 HOXB13 CHRM2 CNTNAP4 CACNA1S AMH TMEM235 CCDC15 SPDYA FBXO15 H4C11 LRRC9 KCNE1 PM20D2 C17orf100 POU6F2 GOLGA6L10 SLC13A5 SREK1 LDLRAD4 PRSS53 TSPAN18 LRRC4C KLHL41 PLIN1 ALDH8A1 MAP1B NSG2 ALG10B ZNF536 FRRS1L RGPD6 FABP2 MID2 APLN RNF150 PYURF NUP62CL ZNF25 ENPP2 NFIA PPEF1 HNF4A MEIS2 OTOF PCDH17 ZEB1 RDM1 C6orf118 SLC22A16 RAP2A SLC25A14 SIK1 LCN9 BSND PABPC5 POU5F2 IRX5 PHKG1 PRKG1 GUCY2D FAM174B INSL6 POLA1 MMP13 GDF7 LRIG3 MRGPRX3 USP3 PDE8B DYNC2H1 FAM184A C1QTNF3 CLEC18A ZCCHC18 SUMO4 TMEM74B RFX6 TBXT TMEM255A PRKAA2 CLDN11 FOXF2 ZNF664 PROZ CFHR3 VPS13A HTR2A TPRG1 GOLGA8R CRYBA4 TMPRSS11E SOX6 ERICH6B MYRIP GREB1L POTEC ZNF705D TNFSF14 TAL1 MMP10 DCDC1 PRSS1 WNT8A SYCP2 ARSL TLCD4-RWDD3 RXRG AGBL1 GLRB DYNC2I1 PVALEF ELOVL3 BTAF1 MAGEB10 RGPD1 SLC28A2 PABPC4L FCAR PCDHGB6 ORM1 GPR150 ST8SIA2 PFKFB4 FRMD3 SOX17 FGFBP3 PLG SPEF2 NEK10 ATP6V1E2 ZNF705A ATP1B4 CT45A10 POU3F3 CBY3 CABP4 LRRK2 FRA10AC1 CLIC2 CLEC3A ARID4A FSD2 ASXL3 SLC26A2 RGPD2 MC2R MNX1 GOLGA6L22 TAS2R5 SPATA46 CRX NEK11 NTRK2 GDF10 ZNF780A AKAP9 CORT RBM24 ZNF280C CCDC102B TTPA MSR1 CEP295 CCDC158 GSTM1 ARR3 FGF23 GDPD3 ZNF596 MGAT4A NOX5 FOS NUTM2E IREB2 C1QL4 KCTD16 SRL KCNB2 RLN2 OLIG3 AP1S2 GPCPD1 TMPRSS5 PPIAL4G CCDC17 ANKRD46 TACR1 ZDHHC17 GOLGA8A NXF2B AMOT TAS2R31 ZNF514 SLC23A1 SERPINE3 CNTD1 HOXA2 ADH1A TRAPPC3L PDE6A SRGAP2B SLTM SMIM31 ZMAT1 CCDC160 AK9 ARPIN PTPRZ1 SLC3A1 ANOS1 SERPINC1 TAS2R14 GPM6A CATSPERH FER1L6 PRR27 LRRC63 PLPPR1 CLK4 CLDN14 SEMA6D ZCWPW2 TLX3 RAB9B C5orf24 ADGRF1 ZNF492 SLC25A41 MTNR1A MGARP RUMY3 RGPD5 MYBPC1 EFCAB12 TBC1D26 FCRL1 PSMD10 NR3C1 IGSF6 ENKUR EPHB3 S1PR5 NHS CLEC2A FSHR TNFSF13B C5orf63 SLC5A2 LDHC KLRG1 SAG ANO3 MICA ANKUB1 SEL1L2 BARHL2 PM20D1 UGT2A1 WNT9B RNF145 MEIS1 LRP2 APCDD1 GPR62 CDRT15 GOLGA8K CFAP69 SIDT1 TMEM233 EIF3CL NKTR MMP8 KATNAL1 DHFR FAM227A THOC2 MLLT3 SPACA9 NOVA1 UHRF2 SCRN3 MX2 MEIG1 SV2C LEKR1 PNPLA1 SPACA4 SYNM TTC6 GTF2H2C_2 H4C5 TFF3 MT1F KIAA0408 SCN2B EML6 PTX3 PGAP1 GRIN2B ANKRD36C LRRC39 CCDC81 LNPK ZNF774 C1orf162 CERKL SIRT4 LRRC66 GABRB2 ENOSF1 SLC1A2 SAA2 TLR10 PCDH10 TSPAN3 SLC36A4 LRRC37A H2AC17 AZIN2 ZEB2 COXFA4L2 SLC5A12 CFAP97D1 TAL2 CLEC2L FOXB2 SMIM43 ITK FAM186A RFTN2 ABCA8 PLEKHS1 FBXL22 RAPGEF4 ACRV1 ANKRD36 HMGCS1 PDK1 NTN5 AMPH REEP1 BCAT1 NRG2 PRAME ZBTB16 SPATS1 OPRK1 BRICD5 SCN7A CFAP90 RUNDC3B C3orf70 PLCXD2 ZNF546 RGS22 NBPF20 CFC1 SP5 ADAMTS9 CFAP70 ZSCAN23 NWD2 CDH7 CLGN RBM44 SLC7A11 ZPBP2 PRXL2A FAM199X MATCAP2 ARHGAP36 GRIN3A DICER1 SPDYE15 KCNA4 TECRL MESP2 SLC16A3 CD300E SHC4 PHOX2A ZC2HC1C SMIM3 GALNT4 TRIM2 ZNF705G GPR135 HEPACAM EPM2AIP1 CCDC171 ZNF440 SLC39A12 XKR9 CCDC88A CCDC33 BIVM ENOX1 ZFHX3 EHF HAMP GRK1 PLP1 RAD51C ZFP42 MPHOSPH9 DNASE1L3 CD99L2 DNAI7 HLA-DRB5 SFXN2 GOLGA6L4 RLF TMEM150C LRTM3 DUOX2 OR2C1 BTLA NKX6-1 DCST1 PPFIA4 FGF14 DNAH7 IRX1 OPN1SW INSL4 CLEC2D SPATA1 BOD1L1 DHFR2 MAB21L3 SPP2 H1-4 TLR5 NDNF PLA2G2D LEAP2 INSIG2 KCNC1 SH3KBP1 FAM228B DYNLT5 ST8SIA1 B4GALNT1 NEK5 GARNL3 ERBB4 MESP1 RSPO1 DNAH12 PLOD2 GOLGA8S SAMD3 GDF9 IKZF2 SMIM17 NUDT18 ARHGAP6 NPAS3 MAJIN PPP1R3G PCLAF PCDHGC4 TSHZ2 SOX1 WFDC11 ARHGAP20 IL1RAPL1 MYLK2 CCDC191 TNNI2 STS ACSM2B NRCAM CD164L2 KCNJ3 H2BC13 GABRR2 IL21R ZBTB20 ACKR4 OR7D2 NEGR1 ASIC1 CHRFAM7A COLQ ASPA MNS1 SCAPER CTXN3 GPR20 GAD1 PRR29 TSC22D3 BCHE SACS CHD9 OPRM1 MT3 GSTA1 ADRB1 C2orf72 SCN11A OLIG1 CHRD FAM221B SPOCK3 ZIC4 LPAR4 FAM13C SFRP4 ASIC2 QRFPR MACROH2A2 POTEF REG1A CTBS NLGN1 SLC25A36 EGLN1 TMEM170B TTC23L ERICH2 MTTP ATRX ZNF404 VAT1L PRSS2 RLN1 C10orf53 CCDC39 PNLIPRP1 CPLANE1 CLDN20 PYGO1 STMN2 RPL17-C18orf32 SEPSECS DNAH3 EPHA7 H4C2 OXGR1 ZNF441 HSD17B7 CYP4V2 DDTL CFAP96 ZFHX4 CRYGS CEP290 CLUL1 NEUROG1 ANKRD36B H2BW2 SLC9B1 SOAT1 MECOM LASP1NB TTC3 ADGRL2 ILDR2 ANKRD30BL CEP112 CEMP1 SAPCD1 RPL10L DST KYNU ZNF763 KCNMB3 SEMA3A SP140L ANKS4B CD2 CLEC4C TRPC4 CATIP SETBP1 CFAP43 ADAMTS20 CD3G GLYATL2 ACVR1C SLC4A5 ANKRD12 PUDP PCDHB1 C19orf67 PFKFB1 TTLL7 NLRP2 ASCL1 WDR93 ZDBF2 RFX4 LCA5L GNRH1 SDHAF4 TMEM187 PNMA2 CDHR4 GNAZ PIR FST SLITRK5 FOSB MAP2 ANGPT1 SMIM45 SLC8A1 TAFA1 GATA4 PXDNL GLDN SUPT20HL2 SLC9C1 SPDYE9 CRH GBP6 CA6 H2AC8 ATP13A5 CCDC198 KLHL15 HOXA1 PRG4 LRRC69 IL33 CLVS1 ZFYVE16 CHL1 ULBP3 CCN5 CPNE1 POU3F2 HOXB9 RAB40A SERTM2 PLCL1 DPY19L2 FOXA1 SHISA3 CXXC4 CSRNP3 ZNF280B GLRA1 KIF27 LYG1 ZNF285 GLRA3 MAP9 RAD51AP2 GFRA2 SLC25A53 MYZAP FOXP2 ELMOD1 PTGS1 IL9R EPHA4 LECT2 CCL22 TFRC OLFM3 PLA2G4E MAP6 CFAP221 MTSS1 PPP1R3C CLEC2B TAS2R20 NEXMIF PIK3CG EPHA5 C2orf92 FBXL13 H1-3 ZNF292 GGACT PRMT8 CPN2 CATSPER3 STOX1 CARF ADAM17 CYP3A4 PPP1R3E EBLN2 KIF25 TRPM8 NBPF3 MXI1 DMRTC1B SMKR1 OLR1 SLCO1A2 TACR3 RBM41 GOLGA6B MCMDC2 SPDYE11 TASOR C4orf51 FLRT2 PMP2 MAGEA10 TKTL1 MDGA2 SPATA6 HILPDA TAGAP EBF1 COMMD3-BMI1 SCTR ULBP1 MYO9A PLXNC1 TENM4 BBX MMRN1 MID1 CPA2 TMEM38B USP26 SLC35F4 ZNF23 GMNC NBPF9 SGK2 PCDHA5 MAGEB17 SCGB2B2 FSD1L STON1-GTF2A1L ZNF665 BRDT C5 KCTD19 NRN1 NME5 CEACAM5 PCDHA3 RGSL1 FZD1 NKAIN3 SENP8 PKIB CCDC192 ITGA4 CDX4 AS3MT SENP7 NPIPA8 BEX5 LRRC34 KEL ZNF518B CHRM5 MICOS10 ACVR2A CDH9 H3C13 H2AC14 SLC35F1 TBC1D32 NEUROD1 GCNA JAKMIP1 SLC9A9 LPA JHY KNL1 BARX1 MLANA CDNF ITPRID1 DCLK2 DUOXA2 KLRF2 HRH4 F10 PON1 ZNF112 ACE2

Column: elife-68035-supp1.xlsx-vs_H9_hESC-TesR1-gene_symbol
Genes (1465): PGLYRP4 FXYD3 NEURL1 ZNF680 COXFA4L2 MAGEA3 MYL7 LRFN5 ART4 KRT18 ULBP2 PAMR1 H2BC18 ECM1 TCL1A WDR18 BEAN1 TKTL1 NKX2-5 HES5 APOA2 MAGEB1 ARID5A BMP1 LRRC20 WNT1 ARL4C EDN2 RRAD MYL6 SPON2 GSN CA3 SFXN3 OST4 CRIP1 GLP2R MEX3D NIBAN2 MMP2 MSLN IGF2 VEGFB ISYNA1 BHLHE22 ITGB6 HOXC13 ZNF668 CHCHD5 PCDHGA10 VIM TRIM4 COMMD3 GJB3 HYAL3 GP1BB RD3 OVOL1 IER5L PLIN3 CARHSP1 CXCL8 COL5A3 HTR1D FGF11 TUBA1C FOXA1 SELENOP LAMA3 GFUS PSG1 NKX2-2 ELOB HHAT GABRP EMP1 METRN ALKBH7 UGT1A8 TWIST1 RAB1B HOXB2 PSG4 KRTAP13-4 MYBL2 HMG20B NODAL TUBB2B IFITM10 MDFI COL1A1 DRICH1 AMELY NACC1 TNS4 MAGEA2B GPX1 CRISPLD2 DIO3 TTR NDRG1 PTMA A2M DUSP23 SERTAD4 CIDEB NR1H2 ILK CST2 SMOC1 CCR5 LHX9 RAB27B TDRD9 LIAT1 TEN1 ARL14 SRY CDC34 MMP7 TXNRD2 SH3BGRL3 TGFB2 UTY TAX1BP3 SFN CD44 LYRM4 CDC20 TSPAN8 XAB2 DUSP9 GSTT1 S100A3 LSM7 POLD1 GNG8 DAPP1 RGS1 MAGEA8 WNT8B CSF2RB ANGPT1 BNIP3 CD248 EEF1B2 RCN3 MSX2 ANXA10 GPNMB ABLIM3 TMEM183A RSPH9 IGFBP3 COL8A1 RNPEP GATA5 JUND FAM181A SERTAD1 SMCO3 IL6 H3-3A HIVEP3 EVX1 FABP3 MMP23B DIPK1C WNT7B ZNF750 SEMA3C FOXO4 SELE NXN NTRK2 LRMDA TYROBP PPP2R1A DEFA6 RPL18 PAX2 PHLDA2 KLHL34 PRDM1 DMRTA2 CSF2 SNAI2 ELF4 ACTR3C TGFBI ACTA2 TBX5 IGFBP5 SP5 NMRK2 SECTM1 SERPINA1 HIGD2A RPL36 ROR2 TBC1D22A MAB21L1 FILIP1L CLIP3 LIX1 FZR1 DUSP10 RPL8 BCL7C KRT23 KRT3 ZNF132 NME2 STOML3 VIT RAB7B TAGLN NPFF ASB5 PEBP4 GPR55 SMPD1 ACTG2 DNAJB1 ZFY GRB7 SOX15 VPS37B DACT1 PMM2 KANK4 SMYD2 SLC25A47 PAX6 UBD ADGRF5 SCNN1B ARID5B UBB MRGPRE QNG1 THBD BCLAF1P2 HLA-DQA2 GOLGA6L1 PDK4 PTPN20 PDGFC CITED2 PLSCR5 KRT34 BARHL1 FAM180A LCP1 SACK1G FGF3 NDUFC2-KCTD14 CDK15 MMRN1 ADAMTS16 ARHGAP24 GNB2 LRRC17 OR7A5 DPPA5 MCM2 GSC EPAS1 TFAP2B NSMCE1 TRIM55 NREP RNF152 WNT3 TTC29 NPY MAFB SH3TC1 FKBP8 MAGEA6 FOLR1 GAD2 TSPYL5 PITX2 TUBB4B PHF5A FN1 EIF4EBP3 AP1S1 HDC RAB5C NRN1 RPSA GPI APOA5 WNT10B RTP1 PFN3 CSRP1 NDST4 KRT8 TRIML1 SPSB1 KRT7 IVL CAV2 ITGBL1 BHLHE40 CEBPE ACTBL2 RIIAD1 SPRR1B LOC102724197 PRRX2 EGLN3 IL1RN OTOR AGR2 TRIM61 BBC3 PPP1R13L PHPT1 RTN2 RPL7A TRPM2 MRPL11 PTMS GADD45B OLIG3 CATSPERZ XAGE2 PPAN-P2RY11 HSD17B8 SLAMF9 H2AC19 KRT33B SERPINE1 LRRN4 UPK2 TBX1 GBE1 DEAF1 GALK1 HOXA4 TJP3 NAB2 IL22RA1 MAGEC1 POLR2L GSTP1 NR2E1 ZNF248 CRIP2 AGXT2 SPDYC LGALS3 PGK1 NBPF6 RETNLB TSPAN1 KLHDC3 FETUB IL11 ACTA1 CNTFR KCNA4 DIRAS3 H3-7 MEIS1 LGALS4 HSPA1A CLXN H2BC5 SMIM47 FIS1 RSPO3 FOXC2 ST6GALNAC1 MICOS10-NBL1 HSD17B14 PHLDA3 ANKRD37 CLRN1 MRPS12 DUXB IL36RN PGAM1 KCNK12 S100A13 PLEKHB1 ANGPTL4 GNA15 TMEM132C TBL1Y PRSS23 NOSIP BCO1 PDGFB COMT CERCAM CAPN9 S100P KLF16 FAM43A TSHZ1 SPRR3 KRT5 LAMC2 EMP3 FAM89A SF3B5 LEFTY2 TMEM88 FLG SMIM1 RBM38 PDLIM4 WDR38 MEOX2 RHOB CAV1 DMTN IGFN1 GPR142 RAX2 CRYBB1 GLIS3 RGS9BP NCOR2 LRRTM1 FCGR3A DLX1 FAM24B TMED7-TICAM2 NKX2-3 EEF1G ARSI HDGF SF3A2 YIPF7 RPLP0 TCP11 TNFRSF6B ARX ZNF467 TUBA4B EPN3 PPP1R14C KRT6A HOXA1 HHIPL2 MYL2 NME1 PFKL ACSM1 ZNF732 COX7A1 AIP ANKRD2 FOSL2 NRGN DRD3 CAPNS1 RPS26 HEY2 RPL18A TOM1 EHD1 CANT1 GAPDH EGR3 CLCF1 ZNF662 EMILIN1 CTU1 ALDH1A2 CDKN2B PRDX1 TH CNTN6 HBB RBBP8NL NR2F1 GJA5 CELF6 KDM3A SERF2 CCNG2 TNFRSF19 PKNOX2 LIN37 TBC1D2 FLRT3 VPS72 WNT7A RANGAP1 APLNR COX7A2 HNRNPCL4 S100A10 LSM3 ZP4 PROCR FOXA2 SIX6 LY6D MTFP1 EDN3 ADGRF4 ANKRD30A CEBPZOS MUC20 H4C12 BIK BTG2 UPP2 TMEM160 KLF4 DBNDD1 PHC2 SPINDOC RPS5 NBL1 GATA2 HBA2 PCDHGC4 LYPD3 AHNAK MYO7B HOXC4 HHEX PLA2G4F NDUFA1 SLC6A5 USP5 BMP5 COX6B1 ARHGDIB KRT81 TM4SF4 HSPA2 KLHL21 FABP5 FTL PIM1 PDCD1LG2 MEPCE SNRPG LTB SYNC CIMIP2C CLIC3 IFI27L2 SQOR HSPA1B CCL20 AHNAK2 CLEC3B SAMD9 VSTM1 MIF SELENOW KRT31 RPL41 RGS4 KCNN4 MGP GRHL3 DES ODC1 FOLH1 SERPINB5 SIX2 CFB CAPG SGTA CPT1A VAX1 SMYD3 PSAPL1 EFEMP2 JOSD2 MS4A15 CCDC92 LYPD1 PIK3IP1 CAPN1 CD180 ZIC1 UCN2 SIX1 SERPINB2 NLGN4Y FLI1 CTXN1 LAPTM5 ATOSB ERAP2 KRT17 PSCA RHOU ANKRD1 SLC22A3 LPAR6 CPA4 RXRG TMEM141 CRISP2 PTGS2 RAMACL BARX1 CGB8 MAGEA2 CER1 NUMBL RHOC IL18 TRIM29 S100A8 HSPB1 SOX1 CD274 ACTG1 CXCR4 CDX2 FOXC1 GAS1 RIPK4 PLAAT2 CLMB SPACDR RNF187 NDUFB7 FOSB CDC42EP5 BLNK KRT16 GBP3 GALP CASTOR2 AGR3 NOG UBC GATA6 CLPB CABP7 IL1R1 C3AR1 CLEC10A TNMD ZNF436 SELL KDM5D NOXO1 TEX13A MRGPRF RPL27A SLC39A2 PRDM9 TUBB3 COXFA4L3 TPRG1L FRMD6 FOXD1 LY6G6D TPI1 PLD6 FLNC TNIP1 FUT5 TFAP2C CYP26C1 CCK HES1 GSTA3 DLX6 GPX2 PFKFB4 DCSTAMP RPS10 IER3 RPL23A SOX14 IHH DYRK3 PFKFB3 FGF17 ZSCAN5C PGM5 ADAM18 S100Z LGI1 CYP26A1 GREB1L PTGES EBF2 GASK1B MEOX1 LY6E DLX2 DUSP1 FOXQ1 NR1D1 LSP1 SKIDA1 ATP6V1B1 PKP1 SLC25A11 CFC1B HSD3B1 AKR7A2 RIN2 MFAP5 JCHAIN ABCA12 TPSD1 VAT1 SH3RF2 C6orf15 CTHRC1 CHURC1-FNTB TMEM119 NFIX RPL24 ATP5MC1 DMAC1 ATP5MF ZNF581 EGR1 ITGA8 TRMT112 H2AC7 SPRYD3 JPH2 SCGB3A2 MAZ UGT1A6 SPRR2A CFAP77 AQP9 NOX3 NR2F2 WNT2 OGN TGM4 EDN1 TCEAL6 PRRX1 ADAMTS9 TGM2 PPP1CA HAND1 MMP24 COX4I2 PCDH8 CRISP3 APOC1 KAT5 BMP4 ESM1 CHCHD2 LRP2 CRYZ PRSS2 C5orf46 LMX1A S100A6 RAB32 HSPA8 CXCL10 FAM89B SLAMF8 ELAVL4 HOXB3 RNF183 C4orf51 ARL8A HR C12orf57 TNF RPS3A ZNF296 LRRC3 HOXB13 APOBEC3H PDGFRA GAD1 JUNB UNC13D EPHB3 SYNGR4 NOTUM HLA-DRB3 ATP5MC2 HSPB6 SLPI WNT3A GSX2 ACMSD CDT1 ZEB1 S100A9 ZNF771 ZNF341 S100A4 WDR54 EMX2 HOXB5 VGF FDXR SIX3 LKAAEAR1 MAP1LC3A MYF5 CYP1B1 TLR1 DRD2 HPD EGR4 MOS POLE4 NR5A1 RUNX1 HTRA3 LAMB3 OSR1 CCDC80 WNK4 TLR4 S100A14 RPS11 MYO3B CSH1 MEIS2 PSMB3 DPPA3 GGTLC2 SERPINA6 FGF8 C16orf90 CHLSN RPL28 BAHCC1 IFI44L FMO1 SLC30A8 TMEM204 SPMIP10 GZMA ALDOC NCF2 CCL2 RPL21 B3GNT8 UTS2 LGALS12 GLIPR1 IL24 APBB1 C1orf53 PWP2 HDGFL1 GBP1 PEG3 CSGALNACT1 NPPB USP9Y TNNI3K C11orf96 RPRM MICAL2 SLC2A1 C1QC COL5A1 AHSG FOXL1 TAGLN2 H1-2 H2BC12 KLHL38 TPRX2 PKM RARB CALCR CHI3L2 ME3 KRT13 KCNJ13 GLIPR2 ADGRG7 PLAC1 SLC40A1 CFAP45 CCN4 LMNA CAT FAM222A UBA7 COMMD6 TLE3 RABAC1 MYL4 HOXD8 FIGNL2 ZNF503 POSTN IL36R TRIR UBE2C RPL15 IRX3 SOX30 CFAP95 RPS20 KRTAP2-3 MRPL54 F2RL2 FAM228A TCEA3 RPS9 B9D2 KRT9 ZBTB16 CSAG3 SZRD1 BANF1 CDH6 STMN4 NECTIN4 RPL37A TNP1 IFI44 GATD3 AP2S1 SKOR2 LY6G6C IRX5 ANXA8 GPR6 EN1 MORN5 GABARAP HOXA3 SPHK1 LAMTOR5 ASB9 CSAG1 TGM3 COL7A1 LITAF RUVBL2 TYW3 GLIS1 ACSM4 MXRA8 KRT80 HTR1A CDH20 ITPKB DIO2 CRABP1 IGLL5 SLC25A1 PPDPF JADE2 RRAS GPR25 NDUFAF3 MDK LDHA SELPLG ZG16B QPCT IRX1 PTHLH UBE2T ASPN DNTT LY6K P2RY6 AKT1S1 LOC102723475 CDX1 ENDOU GIPC1 CBR3 CXorf49B TFAP2A POU3F3 PGLS INPP4B SLC45A2 PUF60 TYMP TK1 C7orf57 COQ8A TUBA1A ALOX5AP AQP1 DAPK3 RPL13 ATP5F1D ZNF80 APOLD1 LTBP2 MMP9 CNN1 ERVV-1 GUK1 GIP RBP1 NUDT2 RAB3A LGALS1 KRT14 KLHDC7B H2AC20 HCN2 OR3A2 DBP PTRHD1 SLC16A3 CFAP57 SPARC LRRC26 MED31 DDX3Y PLPP4 ST6GALNAC2 FANK1 TMEM40 PFDN4 CA4 APBB1IP CALML5 FYB1 NRAP PXDC1 PPP1R1B OVOL3 ACKR3 GSTO1 TFEC NR4A3 TBX3 EVPL VTCN1 GREM1 DRAXIN ROMO1 ACP4 ZNF880 LURAP1L RNF103-CHMP3 BMP7 EFNA3 PET100 CDK5 MYOF PKP3 ACTC1 RTN4RL1 TPGS1 CSF1R RTL1 CDKN2C GAL LAYN G6PD EPGN PEA15 LRWD1 TIMP3 CLCA2 HAPLN1 GADD45A TMEM71 LUM NELL1 CDSN IFITM3 PNOC CLDN2 PLEK2 CR1L MN1 DACT3 MMP1 MED16 GBP2 AGRP RAX CRYAB SP9 NCF4 PRICKLE4 NDUFA3 HOXB4 ISL1 MRPL23 GJB5 COASY AMBN GSX1 DCN ZNF280D TUBB2A PDXP TFF1 MYRFL UBALD2 ITGA11 PKD2L1 EHD2 PRDX6 ANG TMEM191B RTBDN ECHDC3 CYP26B1 SLC39A4 VSIG8 RNF223 KRT6C DACH1 NOD2 TNC NKAPL HSPB2 HSPA6 GALNT5 EIF1AY FNDC1 CDKN1A ELF3 GRWD1 COL5A2 GUCY1A1 DCDC2C ABHD8 CASP4 COL12A1 COL1A2 MYL11 COX7B DLK1 PTH1R RGL1 NDUFB11 NEDD9 SCEL RAC3 CDA LMO1 WNT6 UCP2 DENND2D SEMA7A DPYS GPR85 ODAM MAF1 CLDN18 TUBA1B FAP MS4A6A HMGCS2 ENO1 MGLL MYL3 CDKN2A SOX17 CCNB1 RPS4Y1 GLYAT BATF FEZF2 SPP1 MUC16 CEACAM21 KAZALD1 DKK4 ATP6V1F NRTN FAM162A PLIN2 ALDOA LHX2 RGS10 GPR87 B3GALT2 SLC17A3 LGALS9B HOXA2 TINCR CAVIN1 ODAPH EDAR PHF23 UTF1 SLITRK6 AQP10 OR1R1 MMP10 ANKK1 NNMT EEF1D MATCAP2 PAPPA DBX1 FGF10 VWA1 ADAM12 LOX UBE2S PRSS33 IGFBP2 RAB11B JUN TRADD MMP13 SERPIND1 CCDC22 COL17A1 UBTD1 MAB21L4 MAL STX8 KRT24 KDM4B GPX4 CXorf49 MCRIP1 TSEN34 HCAR3 PXN NRN1L KRT6B FSCN1 WLS S100B FOS KRT19 PLN CYP1A1 ABCA4 OAS2 PDLIM1 AFP ENC1 PHETA2 PSG5 LTBR CAVIN2 LRRC61 OTX1 IGFBP7 MSX1 BCL2L11 OTP TNNT3 WNT11 LHX5 DMBX1 ERF IFI6 TNFAIP3 GALNT9 MXD4 GSTA2 ABHD4 TRH GCNT4 FRZB NTS NKX2-1 RPS14 TBX2 MAP3K7CL GDF3 ERP27 MYL9 TM4SF1 DNMT3L CLIC1 SERPINB7 PLAUR SNRPD2 ZMAT5 SASH3 CSRNP1 ABCC11 HS1BP3 TUBB6 TGFB1 CD69 BHLHA9 TUSC1 PRSS3 IL32 CBLN1 TNNT1 VWF SRPX2 CD3D CORO7-PAM16 VGLL1 C1QL1 IFITM1 ARHGDIA JSRP1 ARSL TBC1D3C ETV3L FNDC5 FOXB1 BCKDHA MYO16 YIF1B INSYN2B ISOC2 ZBED2 IL33R RPE65 TACSTD2 MAB21L2 ANXA8L1 NKX2-8 FSTL3 CTSF TMSB10 PLA2G2F ZYX PLCD1 LRRC73 DPF3 AADACL3 SPRR2D ARRB1 ATOX1 OLFML3 TEX46 COL3A1 DUXA CCR1 AMHR2 MISP RNASE6 KRTAP8-1 UPK1B IL20 GET3 PTPRH COPZ2 HDAC5 PAX8 KLRC2 SPATS1 ROBO4 ALK PLAU ZNF703 CNIH2 HCRT PLAT HAND2 NUTM2F RPS15A CRABP2 CPLX2 HOXC6 DKK1 RPL35 FOXG1 CST1 DEFB103B RGCC GPRC5A MZT2B BGN ALAS2 KLF5 ZXDA NDUFA13 EGFLAM CRYAA AHCY POU3F2 GREM2 TUBB DEFB4B NTSR2 IDH3G MAPKAPK2 PLK2 CASQ2 FUNDC2 BAMBI CCDC167 FGA NKX6-1 APOA1 WNT10A EOMES ANXA1 HESX1 PRSS57 F2 CST6 FUT3 LOXL4 P4HA2 NIPAL4 ZEB2 GDNF SRGN GPER1 TRIM6-TRIM34 NNAT LEFTY1 TBX18 CLEC18B ZIC4 PGM1 ZNF541 ARF1 ATOH1 MECOM LEF1 TCIM HOXB1 BOK HBA1 FGF4 BRI3 SERPINA9 IGFBP6 PLA2G12B CST4 SLC12A1 ALDH3B2 GATA3 CAPS2 ANXA2 CBX8 CDH10 PKDCC LHX3 NAA38 TMSB4Y ESAM NDUFA2 PIMREG MYOG MAP1S PTPA PFDN5 SCGN NPR3 LIM2 CCL11 INO80B DLX5 LGR5

Column: elife-68035-supp1.xlsx-vs_H9_hESC-TesR1-gene_symbol_1
Genes (1794): ZNF382 TLCD4-RWDD3 THSD7A GTF2A1L SLC5A12 FSD2 PCDHA8 PLEKHD1 SSPN N4BP2 DPY19L2 VSTM2A FKTN DNAH2 ADAMTSL3 ANO9 APOBEC3B LPXN PCDHA1 RDH12 SPDYE16 CDHR1 OPN1SW C6orf163 CD40 CHRFAM7A ABHD16B ZFP82 SLC7A2 STRIP2 IGF1 EBLN2 SLC7A11 HLA-DQB2 PLCXD3 PKD2 ACKR1 VXN SEMA3D SLC5A11 ADGRD2 NTN5 PGBD4 ANKRD36C KCNC1 CD5 KCNMB2 CDRT4 SPHKAP OR7D2 SLC38A1 MT1H NPFFR2 GPR78 CHRNG CEP85L DENND2C SLC26A7 CCN5 ODAD2 FUT9 SNTG1 SPDYE9 PRRG1 PNPLA1 NXPH1 C4orf36 KIT NT5C1B YTHDC2 GJA3 HSFX2 GDPD3 FAM184A GALNT4 LRIT2 CSMD1 GCNA NDST3 SPDYE8 CYP4F8 SLC27A2 AGAP6 CCDC158 CXCL5 TRIM31 HAMP CHRM2 ITGAD MYOCD PIK3R6 RGPD2 LRRC37A FBXO43 IL9R DNAI4 KCNE1 PCDH20 MICU3 MEGF10 ABCB5 NAPEPLD AKR1D1 ODF2L SCGB2B2 PTPRZ1 SLC6A12 CES4A CGB2 CARNS1 SLAMF6 RGL3 CACNA2D1 TLCD2 KCNB2 HS3ST1 TRMT9B KCNG4 GOLGA6L22 ST8SIA5 TMOD2 SCN8A RYR1 ANKRD29 SAPCD1 KRTAP9-6 MSR1 RIPPLY2 SYT16 CNTRL ALOX15B NIBAN1 TGFA C19orf18 NPHS1 SPIN2A CCDC150 CDH12 APH1B SULT4A1 TRAM1L1 SLC30A10 BTNL8 CFAP69 CCDC82 SPIN3 ANKRD20A1 SMIM17 SBSPON MTMR7 SLC44A5 CFAP97 C5orf47 PRND LRRC25 ANKRD30B TSSK3 CDS1 DGKB PRR27 CATSPER2 ANKRD36 DDX60L TLCD4 SLC5A2 ABCA8 TAT ZNF23 ZMPSTE24 NCOA7 SLC25A27 GTF2IRD2 GPR135 CYP4F22 TMEM74B GOLGA8N CCNB3 ROBO1 RIPOR2 IL21R ZNF782 LASP1NB VN1R1 GLRA3 HRG TEX101 KMT2A BTNL9 TAS2R14 PNLIPRP1 NMUR1 EPM2AIP1 RIC3 NFIB DNAJC5G ATP8A2 PABPC1L2A ZFP69B ZNF511-PRAP1 TCF24 TTLL6 SYT14 PF4 PLP1 CA13 RAD51AP2 WFDC8 AVPR1B ZC3H12D GPR62 GCNT7 HINT3 DUSP19 B3GAT2 DYNLT5 AGMO FCRL1 CATSPERG FPR2 YY2 FMO3 PRR18 ACKR4 TBC1D26 MPIG6B PKLR SH2D6 NPY1R CCN6 HLA-DQB1 MLANA C22orf15 ZNF879 HACD2 WDR27 THEM4 ILDR1 ADRA1D TMPRSS3 TTLL7 FLT3 OR2B6 IL17RB MIA2 TMEM82 ZNF334 TRABD2A GPT FER1L5 DRC5 FCAR C5AR1 RGSL1 ZNF891 ABHD18 RSPH10B2 FBXL22 PTBP3 MMP19 WDPCP RPL36A-HNRNPH2 SLCO1A2 LRRK2 TMEM182 TMEM17 GNGT1 SGIP1 PDE8A AKNA OTOG POTEF NLRP10 TMEM212 SLC13A5 ZNF563 C4orf50 DLL4 NEU4 DISP2 LINGO2 QRFPR PLIN4 PGBDF GAPDHS CES3 TAC4 ZNF112 CCBE1 RORB SPATA32 MINDY2 ZDHHC21 SLC25A41 PHF21B STX16 GUCY1A2 NFIA TBC1D32 H2BC11 XIAP IL17REL PLIN5 SLC24A2 TRPM1 TPRG1 ZNF493 ERICH3 STC2 CD302 PLPP6 ZACN OXCT2 SLC4A5 STXBP5L GJD3 ABCG4 HSH2D SPTBN5 LCA5L CLGN PAEP DNAJC22 GABRA4 SLC26A8 SULT1B1 FREM2 FAT3 LIPI NOXA1 MYBL1 CAVIN4 TRPC5OS SRPK3 CD70 RBM25 SLC24A3 ZNF385D CLMP VCX3A CD4 CYP2U1 ESR2 SPMIP8 GARNL3 CLUL1 CLEC2D WDR17 RASEF ZC3H6 GDAP1 SPINK9 SNAP91 CHRNA4 KCTD8 ITGB1BP2 OSMR POLI NPIPA5 PAH CLIC6 ZNF619 ZC2HC1A ATP1B4 IGSF10 SPATA46 ZFP42 EID2B BRICD5 FOXL2 NPL GCSAM TNFSF14 SLC44A4 CHRNA3 OR52N2 EPHA5 SLC12A2 TEX22 MORC4 NSG2 RASSF9 CARF TRIM66 CACNB4 TCF23 LMLN CCR8 UBE2NL PMFBP1 EFHB GRIK2 MYO15B ZNF883 OR1F1 NPIPB4 TBX15 FAAH SCN9A GOLGA6B ODR4 LSMEM2 NXF2B MFSD8 GOLGA8F ZRSR2 MMP16 JRKL IHO1 SLITRK4 RAB6D RLN2 MROH5 SLAMF7 C12orf56 IDO2 PCDHGA9 DEFB124 GOLGA8R IZUMO1 LYRM7 CPNE5 ARHGAP9 C1orf167 PI15 MSANTD1 ZNF677 TAS2R5 GK5 CEP83 TREML2 ZNF429 TMEM45B AVPR1A MAP3K2 ASB11 CLCNKB ACAN AMY2B DOC2B SLC9A2 RAPGEF5 L3MBTL4 ASZ1 SMKR1 PCDHGB1 PLGLB1 TMX3 ZNF280B CYBB NPAS3 GPR150 MMP25 CCNP HLA-DRB5 COL6A5 ZNF726 C5AR2 CATSPER4 CCDC88A MMD2 KCNA3 GRM7 ANKRD34B CLNK NEB BLTP1 PABPC5 ALKBH8 ORM1 PCDHA11 LOXHD1 TRIM72 RFX8 TUBE1 RASGRP1 CD163 RGS11 ZNF780B CFAP54 SLFN13 SLC5A4 CTSS PCDHA2 NOTO SMIM43 IAPP IL15RA CYP4F3 ADHFE1 ZFYVE28 CLEC2L ZNF518A MS4A10 GOLGA6L4 TMEM52B SLC25A52 CEP290 NCAM2 CXCR2 DUOX1 NPIPB6 TTPA GOLGA6L9 TNFRSF11A ADAMTS20 VPS13C ARMCX4 BANK1 SYK SEMG1 KLK11 AGXT DMXL2 RHBDL2 ARL5C SERTM2 GXYLT1 HAPLN2 ZNF470 MYCBP2 FAM227B FXYD6-FXYD2 CYP27B1 GABRA1 TYR NKTR NPM2 ZNF69 RFPL2 PDE6A HSD17B13 CR1 ITGA1 SIT1 RBM41 ADAM22 CCDC178 JMJD1C RP1L1 FOXN4 SLC5A8 ZNF682 CCDC170 ADGRE2 SMIM31 SPINK5 CA5A CALML6 PLPPR1 MARCHF1 TRPC3 ZNF546 CHRND APC BOLL PKIB TM4SF19 SETDB2 BICDL2 FOXI2 C2orf78 RASSF8 CLVS2 SMPD3 TAS2R20 AKNAD1 HTN3 PRKX SPDYE21 TAS2R31 EPHA10 SP140L SPTSSB EPB42 SYNPR XDH ZNF284 FAM163A NBEA ARHGAP20 SSTR2 PCDHGA7 SPN SLC16A7 SPAG1 ALG13 NPY5R TCP11X2 LEP RPS6KA6 ZFYVE16 ZNF660 FBXO39 JAKMIP1 RIPPLY3 GRIP1 ABO IFRD1 MYSM1 NAP1L3 JAK2 LILRB1 DNAJC27 SHE BNC1 KLK2 SCN2B SPDYA KCNJ10 MAP3K5 WDR87 XKR7 KIAA1210 SULT1A2 GNAL TBC1D8B ATP8A1 AXDND1 LACC1 PPP1R3E PRCD ZNF583 IRF5 ETFBKMT ZNF283 ABCG1 CACNA1D APBB3 ADRA1A LRRC9 ZFP3 HRK PRDM5 DUSP6 ACSL3 GP2 GCC2 CCL16 ADAM8 SAG ANKRD18B TAC3 ZNF44 SPATA21 LETM2 LGI2 KLK3 KIF12 CFAP97D1 SLC8A1 CNNM1 TSEN15 CAMK4 NBPF12 SPDYE15 MFSD6 KCND2 ATP12A NBPF11 TMEM130 FCRL2 HTR2C MSH4 AMDHD1 TNN TPH1 ZC3H12C XK C1QL2 ZNF419 OLIG1 FOXD4L5 LRP11 PDZRN3 GALNTL5 SCG2 PCDHB1 GRIN2C ZNF843 ZNF711 FAIM2 FAM221A CARD6 HLA-DOB ZNF154 ADGRF3 GLRB ADAM23 PCDH11X SLC38A4 IL20RA SLC4A10 TMEM196 CFHR3 HYDIN EXPH5 ERN2 TIPE3 ENOSF1 ZNF556 GTF2H2C_2 STK31 LRCH2 SERPINE3 PAK3 GLP1R PNISR CELF5 LECT2 ZNF648 CEMP1 CYP4V2 ATF5 IL7 MS4A4E ENPP6 NPIPA7 ATG16L2 PAQR5 ACSS1 C3orf80 ZCCHC18 EOGT NEK5 SIAH3 RAG1 KIDINS220 TPSB2 PRICKLE1 LPL TAFA1 ATP2B2 CLEC2A ZGLP1 IKZF1 SLC1A2 UGT8 ULBP1 EIF4E1B BCAN GPR63 PDE8B IL17B PON1 LRRIQ1 ZNF229 PJVK KRT222 CTXND1 FADS6 CGREF1 BTBD8 KIF4B GCNT3 CNR2 FUT1 F7 POU6F2 HMSD DNHD1 BTNL3 UCP1 IGLL1 PNMA2 AGBL2 HHATL PLD5 NHLH2 GCM2 ITPR2 TLR6 NYAP2 TTLL9 GABRG1 CDNF SLC18A1 RHBG POU2F2 RAB39B ACOT6 SMIM11 FRA10AC1 HRC MTX3 UBLCP1 FRY PGGHG ALDH1L1 COL20A1 CXCL6 SCN7A FAM167A SERPINB4 KBTBD12 BDP1 LPA EEIG2 HCN3 MT1G RAB9B PABPC1L MEIOC JMJD7-PLA2G4B FBXO40 BEND7 TTLL2 ZDHHC11 TMEM163 ANKRD22 SLC45A1 RIOX2 ZNF681 MT1F CEACAM5 ANKS4B NSRP1 FAM241A LRRC8D BTNL2 KDR KCNJ3 ZNF621 CORT ALPP TXNDC2 HTN1 DMRT2 ZFP28 OLR1 ABCA9 ANKRD31 PCDHB6 FGF20 RPS6KL1 SGK2 ZNF43 TBC1D3K PRR23C SLC17A6 SLC51A TMEM132B LTB4R DNER ZDHHC23 CHDH TMEM229B ZNF121 NLGN1 CYP2B6 ZMAT1 TENM1 MAP9 BRCA2 PTGFR RPAP2 HYPK GOLGA8B SOHLH1 RIMKLB FLACC1 ZPBP2 TACR3 POPDC2 ADGRG2 EXOC3L4 CRYGN SPRY4 PPEF2 ZC3H11B ZNF716 SLC16A14 KLK14 GRPEL2 ADGRE1 ATP10B ANKRD26 SCN11A HPCAL4 CDHR4 FGF21 SLC46A3 SLC26A5 PLA2G2A CEBPG ADRB3 MYT1L ABAT CDHR3 NME1-NME2 STRC CHRDL1 BPTF RASAL3 GPRIN2 DAPK2 SIDT1 B3GALNT1 PM20D1 C1QL4 PAX9 TRIM36 OR2H2 PP2D1 CNTD1 UBE2QL1 TBC1D3L REL CCDC38 PTK6 UFL1 CACNA1I CACNB2 CDC50B TMPRSS5 MT1E FAM171B INHBE FAM184B TTC14 BLTP3A CGB5 NIPAL2 SPP2 CFAP58 CYP4B1 FAM169A SLC25A36 TRPC4 CFAP73 TOMM20L CPEB4 UPK3A NFAT5 KCNJ5 LRRC66 GPR158 MADCAM1 MUCL3 ARHGEF15 ANKRD55 BCLAF3 CATSPERB DENND1B NHLH1 PCDHB15 DST SYT4 ABCC8 RAI14 ALB ANKRD30BL LRRC39 GUCY2D GRK1 DSG2 CDC42BPA DNAJC5B ZNG1F OR52N4 MLXIPL FGD4 CD164L2 HCRTR1 SLC1A4 ACCS KLHL31 ATP10A TTC32 TTC23L RUFY4 HOGA1 INHBC HTRA4 ZBTB32 SLC26A1 ALDH8A1 XRCC2 ROPN1B TLR3 L3MBTL1 SHISA3 ZSCAN1 SAMD12 GPR137C SFRP1 PDCD1 GOLGA6A IMPG2 KLB ZNF510 EYS SLC3A1 C1orf94 ZNF519 CD48 UPB1 GBP6 ICA1L TNIP3 TERB1 YPEL4 CHD9 ZBED3 C11orf42 SYCP1 MKX TRPC6 MAGEB10 SLC25A48 SEC31B RAB40A AP1S2 VEGFA POU5F2 SLC22A5 GABRB3 VIPR1 ZMYND15 UBL4B SLC1A3 SENP7 ACVRL1 FGFBP3 C1QTNF9 ZNF354C C1GALT1C1L FAM186B CD226 MAGEA10 TEX13B ACVR1C KRABD5 FCRL5 ADAMTS13 ZNF354A PCDHB3 PIGL BSN FOXP2 MAPK8IP2 CRYGS PCDHB16 B3GALT5 H4C16 NPIPB9 ARHGAP36 ST8SIA3 OR10AD1 RBM44 RSPH1 TLR10 WNT16 MNS1 PRSS50 BBS10 ZDHHC11B STEAP2 ANO5 PROKR2 UTS2R CD300LG GLT6D1 CCDC180 SLC18B1 PRKG2 ACSM2B SAA2 LIFR PYHIN1 IRX6 CCDC14 SAXO2 ENPP4 KRTAP5-11 AKAP19 CYP2C8 CABS1 ZIM3 RBM11 CASR RGS17 FIMP1 CEP120 TMEM26 HLA-DMB IZUMO2 RESF1 BTAF1 ATP6V1C2 STPG3 SULT2A1 TMEM215 HLA-DRB1 MZB1 FAS MFSD2A GPR141 SAMD8 HFM1 SCN1A DGKE TCP11X1 GOLGA8J GRIN3A ZDHHC17 NBPF15 RBAK TLCD5 FAM227A GPR82 PALM2AKAP2 ZNF480 ANO1 DPY19L3 APC2 ZNF789 SLC13A4 PABPC1L2B ZNF365 XCR1 ZNF66 FLT1 SLC22A31 PPFIA2 DDIT3 GOLGA8K ZNF514 GLYATL2 SLC26A4 ERMN ASTN1 TM6SF1 TAS2R4 IPCEF1 GPR179 ZNF793 IGFALS PVALB CHGA KLHL33 PLXDC1 WFDC5 XKR5 FNDC7 NUTM2E CYP2D7 AKR7A3 CALHM1 CMTM1 ZNF311 BLOC1S6 GPAM INSL6 MCOLN2 GULP1 ADAM33 MTTP AQP5 SLC34A2 LRTM3 TUBB8B SLC39A14 PCDHA6 DGKK HMCN2 FGF7 PIGZ TCHH RNF212 GGT6 MEF2B TTN RSAD2 TMEM114 CCDC27 TLR2 ITGA4 WBP2NL ADM2 LRRCC1 PCDHB12 TRIB3 GFRA2 ZNF763 ITGAM MGAT4A GSAP HOOK1 RIT2 ZNF251 DYNLT2 UNC5CL ABHD3 FAM216B IL23R PRR16 PHC1 P2RY1 NXF2 NPIPB15 KLRF2 ZNF536 CNTN3 GPR12 GARIN5B TTC34 APLF KIF5C DPEP2 SPACA4 PLAC8L1 ZNF501 PCDHGA8 GOLGA6L2 CYP2R1 TTLL10 KCNMB3 SLCO4C1 PDIA2 SLC36A2 NLGN4X RGS7BP MASP2 SV2B EEA1 ZNF300 SLC22A15 SULT1E1 ZNF860 KPNA5 PXDNL ITSN2 PCLO PCDHGA5 ADGRA1 RAPGEF4 BCAS1 KIRREL2 TVP23A MTERF2 CYP4X1 GBX1 MYO1A CYP3A4 TTC6 UGT2A1 STAMBPL1 FAM133A MYO5C KCNH8 LY75 TNFAIP2 ZBTB26 AKR7L MYZAP CHST9 STEAP4 HS3ST3B1 OLFM1 HLF OSCAR ZNF233 PROZ ZFP2 INMT BTN3A3 RIMBP3C NBPF3 FAM167B DNAJC28 PSKH2 VSTM4 FSIP2 PCDHGA4 KCNQ5 PDE3A PLPPR5 BRINP2 RGPD6 ST8SIA1 ATAD5 GOLGB1 ZNF33A DYDC1 ZNF157 KCNH6 MAB21L3 PPEF1 OR13J1 TRIP11 DNAAF1 TMEM150C CNTN1 SNX31 DGKH ADCY4 FGF2 PSORS1C2 GOLGA6D MCTS2 PRKAA2 ZNF90 SYCP2L SNX10 NLRP2 SHISA6 PLA2G4E EPPIN PCDHB4 CCR6 SFXN2 ATP2B3 RAB39A FAM3B LRRC37A2 ACP7 ATP8B4 GAB4 APELA KIAA1328 SLC9A4 SLC9C1 RGPD1 C3orf70 GRK7 MOB3C ZNF780A ZC3H8 GNRH1 ADARB2 PLPPR4 SLC28A2 ZNF33B TSC22D3 FRRS1L KCNJ2 MT1M TRIM52 ZNF829 PIEZO2 MOGAT1 DSEL TAS2R19 ROCK2 LEAP2 TBC1D3B GJB7 SLC35G5 PHKG1 LYG1 TAL1 EPB41L4A MROH7 HTR1B KCNJ6 CYP2D6 SYT10 TMEM171 MCF2 NEXN RNPC3 TPO PRLR NALF1 WFDC11 NME8 LRRC69 MOCOS CRIPTO3 LCN12 SIK1 ERICH6B NKX6-3 RDH16 TNFSF11 PDZD8 SH2D1A PCDHGB3 PCDHB5 SERPINB10 CDHR2 HLA-F POLR3G CYP39A1 KIAA0408 ACRV1 OVGP1 KRTAP5-2 ENTPD5 MFSD2B NHS VPS13A F5 NAALAD2 NOS1 FAM221B RLN1 NRXN1 LEKR1 FAM228B SYCP3 PLCB1 MRC1 HLA-B FAM161A PTGER2 MBLAC2 SCN4A HSD17B12 BCHE POTEI FAM86B1 CCDC144A ACOT12 SCN3B GPM6A CCDC18 SGPP1 ZFP92 MTNR1A FOXD4 SLC4A7 CCDC122 CATSPER3 POM121L2 ZNF442 ZNF549 GOLGA6L10 REEP1 PLG SLC6A14 SLK PSTPIP2 TRPC5 CX3CR1 FABP1 CTSW ZNF594 CCDC39 PLA2R1 KYNU CD33 EML6 PCDHB9 PILRA NCR3LG1 PLA2G2D TMEM233 ZNF799 CENPE CALCRL CPLANE1 ZNF878 UVSSA ELOVL7 TBC1D28 AMH INTU MEGF11 CRHR2 PLCE1 TRPV6 CCDC15 RASGRP3 ZNF354B G0S2 CCDC62 AQP6 GOLGA7B MIOX PCDHGA6 POLK TNFRSF13C SRGAP1 SLC41A2 CRYBG3 ENTPD3 LRRC7 PCDHB13 SCTR C1orf162 SLC27A6 ZNF665 TMEM235 ASAH2 SLC4A9 CBY3 ABCG8 ZNF529 CYP3A43 GOLGA8S MAN2A2 MYO15A PDE6C SLC36A4 CTH HAS1 SEPSECS SLC18A2 CRYBB2 PARP15 LUC7L3 ZNF491 NRG2 LHFPL3 PTGER3 NBPF20 CPT1B NEXMIF MYLK2 CUZD1 PGAP1 GOLGA8H ADAMTS8 XKR9 SREBF1 ZNF441 CEP295 CALCB ZNF169 ZNF331 LMBRD2 RNASE13 ZNF75A NHERF4 ZNF492 REM1 ZNF37A CCDC146 CHAC1 CCDC198 NKG7 ATP13A5 SLTM C22orf42 USP17L2 CLEC4M ZNF391 ZNF224 ZNF117 FRK CREG2 TMC8 KCNT1 ZNF208 SOCS2 CTNNA3 NUDT13 LRRC55 CADM2 CTRC ALG10B PCDH18 CLHC1 ASIC4 CHRNA2 EFCAB13 VSX1 PAQR9 SYCP2 GOLGA8G TUBB1 GOLGA8A POPDC1 PKHD1L1 SAMD3 UGT3A1 CA6 BRDT TMEM255A ZNF345 FBXO48 PLEKHH2 CLK4 RGPD3 MST1R SEC63 AASS NPIPA8 TXLNG GRIA4 DOP1A TERF1 LGI4 CACNG8 PAQR6 EMX1 APOB DDR2 NPIPB5 SLC26A2 CXCL3 FAM90A1 NT5C3A TIGD1 GABRE ATRX CEP126 LRRC8C CCDC17 THSD7B TLL1 RFXAP TRPM6 CERKL ADGRD1 PCDHGA1 VSIG1 CEACAM1 ZNF605 UVRAG GNRHR NIPSNAP3B SORBS2 LCN9 GALNTL6 ACTN3 TRIM22 DDTL ABCB1 PNMA5 ASB14 PPP1R9A LONRF2 CD209 OTOGL BMP8B GPLD1 PARD3B TEX15 DPEP1 ENTPD1 RHBDD1 TSSK4 PBOV1 LMNTD1 LY6G5C SGCD BOD1L1 COL4A4 ZNF396 PVALEF IL17C LAMP3 SLC6A1 CST11 LDLRAD2 CARMIL3 OSTM1 SLA2 FLG2 RNF150 TSGA10 STAC3 CCER2 CFAP74 LAIR1 MCTP2 ACSL6 PTPDC1 CCDC192 PCK2 LRFN2 RSKR GABRB2 FAM186A SLC35A3 SLC7A1 MBTPS2 ALDH1L2 PKDREJ GPRIN3 CHSY3 MEFV LIG4 SLC12A3 LMTK1 ZNF14 IRAK3 CYP3A5 ZNF440 POU2AF3 CPNE8 TDRD12 SLFNL1 ASPG RDH5 PTCHD1 NPR1 ATAD3C SEC14L4 NINL SCNN1D PCDHA5 ITGAL ZNF674 MMP17 BCL2L15 SLC16A12 PCDH12 NEDD8-MDP1 LDHC ANKRD36B USH1C TMEM178B PCDHA3 SLITRK1 DYNC2H1 TLR5 DIS3L SLCO6A1 FCGR1A EGFL6 OSTN DAZL NEDD4 FUT6 CA7 ZFP14 H2AC14 SYNPO2 PEX5L PPIAL4G CALCA CNTF RIMS1 FOXL2NB MATCAP1 HSPE1-MOB4 ZNF790 NDUFAF7 FGF22 UGGT2 TAC1 TMEM47 GLDN ADGRB3 SLC22A11 CNOT6L NRG4 LCN10 BEST1 CCDC66 SLC4A4 GDPD1 FFAR2 PATL2 MIPOL1 VWC2 POTEE TMEM268 SYT9 HTR1F JAKMIP3 AQP7 PROM1 MAP7D2 ASB18 FTCD KCNK17 EIF3CL COL4A3 SPDYE11 AKAP9 CABP4 CH25H NFE2L3 LHFPL1 KLHL6 MYH3 SIGLEC14 SLC5A10 UNC5D KCNK2 USP51 KATNAL2 FAM76B FAM13C ABCG5 ABCC9 KCNA2 SLC15A1 CYSLTR1 IGFL4 SMG1 TREX2 CCDC73 DHRS2 TDRD6 GRIP2 IL40 CFAP210 PTGDR AGAP9
